Paper: PMC9273211
Source: Rummagene, which extracts columns of genes from supplementary tables. Genes are given as human symbols even where the study used another organism, and not in the table's order.

Column: elife-75464.nxml--protein
Caption: of the two positions carrying missense variants. This may be a back mutation (rs755472529; **Appendix 6—table 1**)  Allele counts at positions with nearly fixed missense variants in the spindle genes of modern humans from the gnomAD database (v2.1.1), (Karczewski et al., 2020).Columns 7–8 and 9–10 correspond to the allele counts among the 125,748 whole-exome sequences (WES) and the 15,708 whole-genome sequences (WGS), respectively. Anc = AncestralATRXKATNA1KIF18AKNL1G-T15–40,915,640 (NA)NEK6RSPH1G-ASPAG517–26,919,777 (NA)17–26,925,578 (NA)A-TSTARD9A-C
Genes (8): ATRX, KATNA1, KIF18A, KNL1, NEK6, RSPH1, SPAG5, STARD9
